Paper: PMC12627835 (part 5 of 5)
Source: Rummagene, which extracts columns of genes from supplementary tables. Genes are given as human symbols even where the study used another organism, and not in the table's order.

Column: 41598_2025_24352_MOESM3_ESM.xlsx-acc-Genes
Genes (1507): PTPN3 LGALS3BP PTAR1 SLC25A44 NUDT5 STARD5 IPO4 YAF2 LEPR GSTM2 SNW1 NR4A3 SNRPG SRRM2 FBL ERCC3 PEA15 FAM111B ZNF184 ATG4D SNN TGFB1I1 GEN1 AGAP1 FPGT NECAB1 XRCC3 SECISBP2L EXTL2 AGGF1 SLC35A4 ASPH SBNO2 IMMP2L ADAP1 TSPAN1 SRP9 NEK6 LRP4 MTG1 SATB1 RNASEH1 RLIM TIMM17B TNFSF10 LYVE1 NDUFB10 RPS26 ZNF174 TYW3 MED7 ME3 SIRPA ATAD5 BCL7A MEPCE POLR2F ZNF622 CPM GABPB1 TANC1 TUBA8 TMEM59 LRPAP1 ARHGEF3 CCNY EHMT1 GIMAP4 MED8 ITM2C UAP1 ATG7 CEP76 CDH5 ESRRA NCAPG2 MGAT5B PAQR8 NUP50 ATF3 GSTA1 STMN1 CSF1 PHLDB2 GANAB ZNF423 RC3H2 HES6 TP53INP1 NRXN3 CENPP SLC25A18 CDCA3 ATP6V1H FBXL2 CHAF1B VAMP5 RANBP1 TAF5 ZNF107 SHROOM1 TADA2A MIPEP ARHGEF10L ATPAF1 WDR43 SSRP1 LYPD3 UXT EPHB3 BCCIP UBXN2A SPAG5 IDH3G PSMD1 S1PR3 SCOC PPIE EPOR HHAT SF3B4 TIGD6 NXN SMARCA4 SETD1A A2M MTMR3 KIF5B MAPKAP1 STK24 TAOK3 NOP58 TEX2 EPDR1 RAB11FIP4 CAMKK1 SYNPO GJA5 AIFM2 IFT38 LAMP2 TIAL1 CDKL2 CSNK1G2 GCNT2 ACOT7 PREX1 PXN ATG5 RNF20 TRAF2 CTTN PDSS1 ZCCHC7 MCC NUP188 CSDC2 LRBA KPTN HERC3 TAF1D NEK7 DCTN6 HEATR3 MACF1 NUP98 RBX1 E4F1 MGST2 BATF2 HDAC11 ZNF121 AKAP12 MDFI SGK1 WWTR1 GGPS1 RPS8 BRCA1 MIDN TK1 DNMT3A NDE1 SAR1A FHIT SLC27A4 RFWD3 MBNL1 EFNA4 ELL2 STAU1 SMOC2 MGRN1 LRRC8E ARPC1B KLHL31 ZFAND1 ILF3 PALLD ZNF362 GARNL3 TFDP1 SNAP47 CDC42 ANP32A THAP10 SRC KDM4B SLC29A1 ELMO2 TMOD2 ZBTB2 RACGAP1 LAMA4 RAVER1 SERPINH1 CCT3 STX17 CKS2 TRA2B TAF7 SGMS2 PPP1R8 LRRC8C ISG20L2 SLC19A1 CYLD PFKP SNAPC4 ARHGAP17 KLC4 FXYD6 SULF2 PABPC4 PWP2 CREM ABL1 KIF20B USP2 SDHD PRKCA FUT1 FLCN LTBP1 PLK2 EI24 MSN ELF1 GATM RFFL RPL13A AUP1 PTCD1 GATAD2B MCM7 RCC1 SEC61A2 BFAR AFF3 KLF8 ABCG2 MLF1 DLG3 GINS2 METTL8 TPST2 HSD3B7 GLI2 KLF11 DDX54 GRIK4 PLEKHA2 RASIP1 FZD8 AUH MALL STS POLD1 CTHRC1 RIN2 GEMIN5 QPRT NFKB1 MFF LMTK2 ORAI2 PIM3 MKKS RAPGEF4 RPS7 TFEB CRNKL1 MAPKAPK5 GNG7 HSPA14 AFTPH LEF1 VMA12 ATAD3A APBB2 ZNF451 SNPH BARD1 SVIL EIF4A1 RALB HIPK2 NFRKB KRAS ALPK3 ZHX3 PLXNA1 TTLL4 TSEN2 REV1 PAK4 PKP4 LAMB3 OSBPL9 MCM2 PON2 KIF1B ECT2 MTUS1 HAT1 GRINA ERLIN2 SACK1D CLCN5 MANEAL EXT1 SCRIB DSN1 CLDN5 ADAP2 FBXO32 MAGI2 UBL4A ABCD1 UBE2E3 PTPN1 MCPH1 KLHL3 RALBP1 TMEM63C PLA2G4C NCOA7 BANP APOBEC3B METRN MRTO4 WDR77 LCAT MN1 ZDHHC15 CCDC125 DNAJC8 SH3BP4 SEMA3G LIFR B2M GLI3 TMTC1 CWF19L1 PCGF3 ARPC2 HMOX2 SLFN13 COL7A1 DIAPH2 FN3KRP RAI2 SNX33 USP18 PIKFYVE TIPE3 ELK4 STARD8 BUB3 CAD MPV17 PHC2 CNOT4 ZRANB1 HPS1 TRIM22 BIN3 GNL1 TLK1 RRAS2 FBXL4 NCAPH2 TIMELESS TMCC2 CRTC2 LRRC8B SCARA3 ZNF563 MOCS3 RAB4A MAFF LRP6 MITF AGA MMP14 ZNF706 TRMT11 LBR ACSL5 BUB1B ATXN10 CHST10 RIOK1 PTGES2 OSBPL3 TOP1 UHRF1 RSBN1 SCAMP5 TRAF7 MAN1B1 RAG1 AP1G1 NT5C2 POLD3 CTBP2 ITGB1 MRPS25 GRAMD4 BRD3 RER1 PTPN14 BCAP29 MAPK14 SYTL4 RPUSD2 RND3 LRRC17 ATF5 PTPN4 PSMG3 ASGR1 DTX1 SEC16A ULK1 HTATIP2 SDC2 RABGEF1 ARHGAP19 TRIM68 GBA2 EXOSC2 SHMT2 PRMT5 JDP2 RUFY3 TPBG MTFR1 IKZF1 ENSA FANCC MBLAC2 SPN MECR HDAC5 ZNF320 UBR3 GJA1 TRIM56 NR3C2 CASP3 AASDH DNAJA2 RAD51C SCAMP3 TMC8 GRPEL1 ZNRF2 TAPBP HSD17B14 RPS6KA1 CAB39L BMP4 LDB2 PPP1R16B CALD1 DCAF15 RAC3 SURF2 STK33 PPP1R14B CHD7 STEAP3 ZMIZ1 CDC73 CNOT6 COL18A1 GPSM2 PHF19 CEP55 ZBTB7A DST NFYC ZCCHC3 KL NOTCH2 SPOP TRAPPC2L KIFC1 TIMM17A LTBP2 TXNRD1 BBX CARHSP1 SENP7 CACNB2 DNAJC7 FLYWCH1 LTBP4 SEPHS1 DZIP3 SLC25A4 IKZF4 NEK2 RABGAP1 ZBED4 ZNF737 ZBTB34 FBXL6 NFATC3 PRNP CDK14 LPAR2 RGS16 PKN3 MFSD6 THRA ABCA3 SLC15A2 DNAJC9 G6PD GPR135 RAP2B STAT5A GIT2 NACC1 IRS2 BBS1 DENND4B OSBPL6 RPS6KC1 NFYB GUSB GLIS2 TNFAIP8 PTPRE PDE4C PASK NDUFAF1 SYK IQSEC1 ATIC EIF3M IPCEF1 MCM5 HSD17B8 STAT1 ZNF770 MAF DAGLA ECHDC2 POLR2C SCP2 BFSP1 TRAK1 INVS FERMT1 CDCA4 AKT3 MAP4K2 NBEA IRF5 NPTN ZDHHC17 CPSF6 PTGFRN ANK1 CD4 VASH2 GART PURB TDRD6 TMEM79 RBM47 ANKRD6 PHACTR2 FANCE UBA5 TSPAN12 NID2 MIER2 CSGALNACT1 MSC EPS8 ARHGEF1 HNRNPH1 LRFN4 SQSTM1 LIG1 CHST5 NEU3 EDA PTPRF SNTB1 FGFBP3 LAMB2 RNF138 SYTL2 B4GALNT3 ZXDB ERI3 NCAPH KHNYN DCTN4 GALM EMB VRK1 TMEM100 FBXL5 CNOT3 ERI2 LARP1 GPATCH2 RPS5 RPE FZD7 RAB38 DNAJC5 DCAKD RGN RPS18 CCL14 CD59 POLR3E HSPA9 SMARCD3 CDCA7L CSNK1A1 FLI1 JAK1 EFNA3 FBXO25 PTK2B ENTPD6 YWHAQ STX7 RAB37 SORT1 ALDH2 DHFR NDUFV1 LACTB EGLN1 MEST ZNF217 CCNH RGS5 LRRC59 DGKG TPPP3 PIP4K2A SEMA7A C2CD4B SNRK FRMD6 ALDH1B1 IPO9 CDKN3 OGDH TGFB3 PTPDC1 RRP1B AIFM1 CUL4B FANCG TP53RK HCN3 ZNF554 WWP2 HNRNPL HDAC4 DPM2 TNFSF13 AKAP1 BEND3 SLC6A9 TET3 EMILIN2 PPP1CC MTHFSD TBXA2R PDE4D ADAM17 DNMT3B CAMK2G CYP26B1 MORC2 USP21 COX7C NCKAP5L CCPG1 STEAP4 SEC22C NR3C1 RBPMS2 MLH3 PA2G4 AP1S3 SRPRB IQSEC2 P2RY11 CDKN1A USP34 MRPS27 ZBTB16 SOAT1 MAPK3 SH3D19 ARHGAP29 SLC16A14 GK5 SH3BP2 PPM1G DIDO1 MDFIC SCARF1 GSPT2 ZNF114 ATP7A EXOC4 CDC25A ALS2 ASCC1 AKT1S1 CARD14 ADARB1 ALG9 MAPK9 CTNNB1 MED22 HYLS1 EFS USP53 RNF126 TRAF3 OTUD5 ZNF410 TPD52 BIK R3HDM1 TEAD1 CDIPT RASL10B ARFRP1 ADNP2 SP100 NSUN5 POLE2 RNF14 TWIST1 FOLR2 PDIA6 FHDC1 ERGIC2 DPH1 FAM174B DYNC1H1 MTMR2 MDC1 GRIN3A KCNJ2 ZNF132 HMGCL NAT1 THTPA GTF2A2 PARVB RPS27 TLR2 RRAD GCA ITIH4 RNF144A ITSN2 DUSP8 SLC16A1 PIK3C2B WASF2 POPDC2 RAN KCTD12 LILRB2 SNX11 SSBP4 DHDDS ZNF721 PLEKHF2 PGGT1B TRIP12 NXT2 DEGS1 VPS52 NME2 FUNDC2 RFX5 IRF9 CDR2L EPHA2 RNASEL DCUN1D3 CXXC5 TFE3 LYN GTF3C4 TTC39C PSMB5 EPHX2 KIF18B SSNA1 CYB561 FANCF IFI27 DGCR8 PLK1 NDEL1 SHROOM3 EIF4A3 MAOB PPIAL4G ZNF610 CHTF18 CUTA KRI1 NDUFS4 PTMA SNRPA1 VPS18 DOCK3 RPL27A ZNF23 ZBTB38 FBXO2 UBXN6 CFAP263 CELSR3 RB1CC1 DUSP28 MYO18A ZDHHC6 HMGN2 NCAPD2 CHN1 RIT1 SNX16 COG8 EML4 CALCOCO2 POFUT2 HAUS2 DNAJC15 MAP2K4 FBXO10 SCAI DNLZ NOS3 SLC25A33 NDUFA1 HMBS TOR3A TWF2 HDX KCTD11 ZNF141 CNTROB SIGLEC9 SEMA6A COL5A2 IER2 TMEM167A ATP6V0C IFT140 LRRC8A KPNA2 MAST4 SLC2A1 SRCAP SNX18 PRKD3 SKP1 EPB41 LPGAT1 SESN1 CDK2 SBK1 HDAC8 SRRT SPTLC3 TMEM183A DDAH2 RELB AGFG1 NDUFAF3 LIMA1 RBM12 FN3K ALKBH6 HSPA5 PNMA2 MRPS14 HOXB6 BTBD9 LOXL4 BAHD1 EXTL3 ZNF589 KLHL13 RALGPS1 SLC38A2 MFGE8 LRRC8D RIN3 RAD51 CDC42EP1 ACVR2B PINX1 TPM1 RNF13 HJURP GJC1 CASZ1 ATP6V1C1 GABARAP SHROOM2 LMF2 MAP1A DOCK7 COL14A1 EFR3A MSH3 PLAGL1 INCENP PDZK1 RHOB SEPHS2 KLHDC8B ZNF496 TRAPPC6B RBM14 ZFP14 FGF7 HEYL PTCD3 TRAPPC9 MAGED1 P2RX5 FGD4 KLHL25 PPFIBP1 CLINT1 ELOVL7 ATG16L1 STAT5B AKT2 MAP1LC3B2 DEDD STUB1 MAPK10 WDR70 ZNF343 TNIP1 CDS2 PPARGC1B BHMT2 GNG12 B4GALT5 GTF3C5 CSF1R ZNF473 TCTN1 DDX11 MBD6 CTCFL IL17RC ABAT PCSK6 EEF1G ATP6V0E1 MAGT1 SMAD2 DGKD RPS3 GLRX2 DDO XRCC5 GRIPAP1 CD40 CCR6 PABPN1 PPA2 ATP6V0E2 SLC41A3 NTNG2 FIS1 SIAH1 TMEM186 XPNPEP3 CDC25B CIZ1 ACSF3 WTIP IVD ORAI3 MRPL30 TMBIM1 TEK EDA2R PPP1CA GTPBP4 SLAIN1 RPL7A CCNF GLIS3 SNX6 RAP1GAP2 ATP1B1 MRPS18B SNRPB2 NSMCE1 EPHX1 LRP8 NOLC1 METTL14 TGIF1 TGFBI MTOR REXO4 ST3GAL5 PPP1R11 GPR143 CIT HIC2 SCNM1 CST3 RABEP1 PPP1R3B HMGN1 UBE2C SMAD3 ABHD14B TRIM39 LIMCH1 SLC2A14 PGBD5 SYTL3 FANCI BZW1 AFMID ARSD POLDIP2 RASGRP3 ZNF43 CCT4 PDPK1 NPAS2 SCHIP1 CHUK CCDC47 CASP7 RPL18A CENPF EIF2AK2 CHEK1 PIK3C3 DONSON MAN2B2 DNMBP FBXO44 AGER SLC35C1 SEMA4D ZNF429 RNPC3 ABCA8 ZNF487 ZC3H8 HOXC4 FDPS PIP5K1A AGK SH3PXD2B ZDHHC16 ANXA4 OSBPL7 IMPDH1 ATP13A1 IL13RA2 HFE MYO9B ALDOA MGAT4A SENP8 ZBTB4 PPP2R3A MRPS28 EFNB1 NEK3 ZNF165 RAB30 DMAP1 TANK SYMPK CRYZ NAP1L4 TBC1D9B PFDN2 NHP2 DLGAP3 PPARD PNN CEP164 LRCH4 BMF ACSF2 ING1 YY1AP1 SEMA4G RPL31 SLC25A15 TCF20 SLC16A9 SBF1 CPEB4 EXO1 KDM1A RUSC1 RBM17 MYOM2 TRNT1 SLC22A3 TCF19 LIN9 SLC25A17 TMEM231 BCAT1 FLVCR1 SCD5 CSNK1D OTUD3 CPNE3 EXOC3 GOT2 PLXNB2 ACSL4 MPEG1 MIPOL1 E2F6 YIF1A SLC25A22 CLIP2 NAT14 POFUT4 RPS27A CSNK1E PNPO DENND1A ZMAT2 TSPYL1 BTBD2 MTMR14 WDR81 GDPD5 APBB1 EZH1 LFNG HSPB7 ISYNA1 MPP1 RABIF PTK7 GSS ARSG WDTC1 B4GALT2 EML1 BLM PCIF1 ARL6IP5 PDE3B DUS3L ARB2A FMR1 LYNX1 FASTKD5 CCDC8 POR HOXB5 ERG SSBP2 PUS7L ZBTB46 ZNF672 NECAB3 VPS39 DRC4 MR1 SRGAP1 CD276 NAV1 RAPGEF2 ZNF185 ZFP90 CTDSPL2 SLC7A5 STRN4 PLCL2 ALPL TEX10 P2RY6 PAOX TEAD4 MEF2C TRAPPC3 RPS6KA4 KCNJ14 DENND5A MAP6D1 RAB7A B3GNT2 CTNNA1 SLC12A6 TRMT2A ANXA6 ZBTB40 FBXL18 VCPIP1 UBOX5 ZNF354A KLF6 PEG10 SLC45A4 SMC4 HSPA2 CADM1 GNL3 CCDC92 NINJ1 TCEANC GON4L ATF4 TCFL5 SNX5 SLC41A1 ZSCAN18 TPM3 CLCN7 HOPX CNIH4 DRG2 NRGN RPTOR TBCEL SGPL1 PEPD MAD1L1 FBXO11 PAFAH1B3 PHF20 ZNF711 FUT2 DUSP19 RAD50 GPRASP2 MOGS RAB36 CLN6 RIOK3 SNCG ACSL6 CREB3L1 FMNL2 CAST ISG20 RARA FMO4 REPIN1 TAL1 LYSMD3 C3 CDK6 EMP2 PRPF4 FGL2 RNF113A YIPF4 RARB MYLK3 UBE2E2 CSRP2 PDS5B ESCO2 TSPAN33 APOBEC3D TLN2 HOXA10 DNALI1 ZBTB5 TYMS BTD PIK3R1 HIBADH GNAS CCNE1 RARS2 PNPLA4 CCT6A N4BP1 CROT PRLR FBXO4 SNRPA PUF60 PRKCD ZNF202 VPS72 MRPL9 NUCLEOLIN DNAJB14 RFC5 BMP1 NUP62 CBX2 TRIP13 FAT1 CNTLN TBC1D13 TRIM11 TBC1D24 LOXL1 AKTIP RFC3 STAT3 EVI5 DISC1 DAB2 HNRNPC OCIAD2 HSPA6 SLC25A25 ZNF267 SACS TGIF2 MED15 CCNG2 HOXD3 SLC7A1 PIM2 NOC2L MOCS1 EP400 ATL3 ZBTB8A TOE1 WNT5B FAM53C CCDC22 DNM2 B4GALT3 DGKE TECR CDKN2D EIF2S1 HIF3A RANGAP1 CLU SUPT16H PDE2A BCKDK SLC11A2 HOXC6 ARL4A TSPAN9 RPS2 CHST6 TET1 AKR1B1 AKAP6 LYST KCTD20 ZNF793 MAPRE3 COL3A1 ETNK2 SNX15 ATXN1L RNF2 GRB10 BEX1 TM7SF2 PALM PPIG SLC38A7 NCK1 CHD4 PKD2 POLR2G HIF1AN ADAMTS13 COPA HDLBP SPSB1 TMOD3 PPP1R3D IPO5 EZH2 RNASEH2A CCNB1 SKA2 ESCO1 UBE2I LMNB2 WDR5 PRICKLE2 CD68 ZNF92 ZC3H11A OSBPL1A PRDM15 FYCO1 ANO7 PPP1R16A MCTS1 PYGB VASH1 EPHB1 CLEC16A ABCC5 RAB9A SH3PXD2A IRAK4 MYO5C CDCA8 ALDH3B1 SGK3 PSMB8 ADD1 USP39 STMN3 CASP1 SACK1H TRIT1 ENC1 TTC19 MET IWS1 WHR1 UGCG DCLRE1C INPP5D NDRG2 PAM NRAS ACBD6 NPM3 TLR5 EID1 TCF3 CYP27B1 CYTH4 ADAM12 SREBF1 NOP2 SLC5A6 MPI HOXC8 DTYMK RECQL4 PAFAH2 MPHOSPH9 VAV3 CCND3 TOMM40 LMO7 PITRM1 PDE7B KIF22 FARP1 HMGXB4 DDX31 NOX4 AP1S1 ACYP1 ATF6B RFXANK NUP133 HSD17B4 HNRNPF DDX28
